Paper: PMC5577463
Gene lists read by software from the paper's tables and supplementary files (Rummagene). Names were converted to human gene symbols, whatever the organism studied; row order is not kept.

Column: rstb20160285.nxml--name
Caption: (BRM), SMARCA4 (BRG1), SMARCA5 (SNF2H), SMARCAD1, CHD1, ALC1 (CHD1-like), CHD2, CHD3 and CHD4 ATPases (**table 1**)  Function of chromatin remodellers in the signalling and repair of DSBsfunctionSMARCA2SMARCA4SMARCA5CENP-S and CENP-X deposition (?)repair of heterochromatic DSBsINO80Fun30/SMARCAD1CHD1ALC1CHD2CHD3CHD4
Genes (8): CHD1 CHD2 CHD3 CHD4 INO80 SMARCA2 SMARCA4 SMARCA5
